Paper: PMC7215366
Gene lists read by software from the paper's tables and supplementary files (Rummagene). Names were converted to human gene symbols, whatever the organism studied; row order is not kept.

Column: ijms-21-02741.nxml--Gene_Symbol
Caption: (Figure 2D). A list of these unique proteins is provided in Table 2 and **Table 3**  List of the unique proteins in the EV total proteomeS10ABVIMEVINCVPS35VTNCVWFWDR1WNT5AZA2G
Genes (18): H4C14 ITGA6 RHOA ARF1 FLOT1 RAB5B TKT ACTG1 GNB2 SLC16A1 YWHAB RAB8A ANXA4 GNAS RAB5A TFRC H4C2 TUBA1C

Column: ijms-21-02741.nxml--HIV_vs_HIV_Aβ
Caption: (Figure 2D). A list of these unique proteins is provided in Table 2 and **Table 3**  List of the unique proteins in the EV total proteomeS10ABVIMEVINCVPS35VTNCVWFWDR1WNT5AZA2G
Genes (29): PGK1 LDHB MMP2 LOXL2 NID2 PYGB GSTP1 SRPX2 PPIA SERPINE1 LRP1 GPC6 PLOD3 LDHA LTBP1 RAB1B SULF1 SULF2 IGLL1 PRDX4 RACK1 PLEC LAMA1 LCAT PDIA3 RAP1B P3H1 IGF2R MYL6

Column: ijms-21-02741.nxml--Unnamed_2
Caption: (Figure 2D). A list of these unique proteins is provided in Table 2 and **Table 3**  List of the unique proteins in the EV total proteomeS10ABVIMEVINCVPS35VTNCVWFWDR1WNT5AZA2G
Genes (53): SLC44A2 DSG4 KPNB1 ECM2 C6orf58 LDHA ITIH3 HHIP EEF1G EIF3A COPB2 IGSF8 CD81 DHX9 ILK MMP2 LAMA2 FBN2 LUM LMNA KLK7 HNRNPK LAMP1 LAMA1 GANAB ECM1 LAMA5 GPC6 LTBP2 LDHB MRC2 PAFAH1B1 LOXL2 GNAI2 IPO5 HM13 LAMA4 SLC44A1 ITIH1 EHD4 GGCT LAMB2 LRP1 LTBP1 HSPA5 HMCN1 LAMP2 IPO7 MFGE8 EEA1 HTRA1 G6PD ITIH4

Column: ijms-21-02741.nxml--Unnamed_4
Caption: (Figure 2D). A list of these unique proteins is provided in Table 2 and **Table 3**  List of the unique proteins in the EV total proteomeS10ABVIMEVINCVPS35VTNCVWFWDR1WNT5AZA2G
Genes (32): PYGL KPNB1 SULF1 PLOD3 PDIA3 RAP1B PGM1 RGN PPIA LDHB PYGB LTBP1 HMCN1 LDHA GSTP1 PHGDH SRPX2 IGLL1 GPC6 PGK1 GSTA5 NID2 P3H1 SERPINE1 LOXL2 RACK1 PRDX2 PRDX6 SULF2 LRP1 MMP2 PLEC

Column: ijms-21-02741.nxml--Control_vs_HIV
Caption: (Figure 2D). A list of these unique proteins is provided in Table 2 and **Table 3**  List of the unique proteins in the EV total proteomeS10ABVIMEVINCVPS35VTNCVWFWDR1WNT5AZA2G
Genes (38): ANXA11 AZGP1 SNED1 ATXN2 CD63 ARPC2 APOE ANXA6 AEBP1 TGM1 APOA4 ACTN4 ARF3 AP2A1 ACTN1 PLS1 APOB ATL1 KLK7 ANXA1 AGRN ALDOA APLP2 ACTC1 MYOF CAP1 AP2M1 ANXA5 C1S TGM3 CD151 CD44 GGCT SLC25A6 ACLY CD59 ARF4 BMP1

Column: ijms-21-02741.nxml--Unnamed_3
Caption: (Figure 2D). A list of these unique proteins is provided in Table 2 and **Table 3**  List of the unique proteins in the EV total proteomeS10ABVIMEVINCVPS35VTNCVWFWDR1WNT5AZA2G
Genes (58): P4HB PLS1 PSMD1 NME1 NID1 NNMT RELN PLEC MOB1B RAC1 RAB10 PTX3 PYGB PLS3 RPL14 PKP1 PDIA6 PPIA DCN RAB7A PYGL PPP1CB PGM1 NID2 RAB1A RGN PLOD1 MYL6 PAMR1 RAP1B PIP P3H1 RAN MXRA5 PPIB PARVB MYOF PSMD2 PLOD2 PXDN PGS1 MYH9 RAB14 RHOC SERPINE1 PRDX1 RALA PLOD3 QSOX1 RAB2A PGK1 RACK1 PSMD3 IGF2R RAB5C PRDX6 NRP1 PDIA3

Column: ijms-21-02741.nxml--Unnamed_5
Caption: (Figure 2D). A list of these unique proteins is provided in Table 2 and **Table 3**  List of the unique proteins in the EV total proteomeS10ABVIMEVINCVPS35VTNCVWFWDR1WNT5AZA2G
Genes (5): WNT5A WDR1 AZGP1 VPS35 VWF
